Paper: PMC13798410
Gene lists read by software from the paper's tables and supplementary files (Rummagene). Names were converted to human gene symbols, whatever the organism studied; row order is not kept.

Column: 12979_2026_596_MOESM1_ESM.docx-0-Antigen
Genes (12): IL7R CD27 CD19 CR2 FCGR3B CD4 CD38 NCAM1 CD28 CXCR5 PTPRC CD14
